Paper: PMC12783529
Source: Rummagene, which extracts columns of genes from supplementary tables. Genes are given as human symbols even where the study used another organism, and not in the table's order.

Column: BLOOD_BLD-2025-028993-mmc1.pdf-71-CD74
Genes (5): CD37 HLA-DPA1 HLA-DPB1 IMPDH2 SERPINB1

Column: BLOOD_BLD-2025-028993-mmc2.xlsx-Supplementary_Table_5-Supplementary_Table_5_Candidate_genes_n_112_for_somatic_mutation_calls_RNAindels_and_Bambino_from_RNA_sequence_BAM_files
Genes (38): ACTB ANKRD26 APC ARHGAP18 ARID1A ARID1B ARID2 ASXL1 ASXL2 ATF7IP ATP1A2 ATRX AZIN1 BCOR BCORL1 BRAF BRCA2 CBFB CBL CCND1 CCND2 CCND3 CDKN2A CEBPA CHD4 CREBBP CSF3R CTCF DHX15 DNAJC28 DNM2 DNMT3A EED EHF EP300 EPB41L3 ERG ETV6

Column: BLOOD_BLD-2025-028993-mmc2.xlsx-Supplementary_Table_5-Unnamed_1
Genes (38): EWSR1 EZH2 FANCM FBXW7 FLT3 GATA1 GATA2 GATA3 GIGYF2 HNRNPK IDH1 IDH2 IKZF1 IL7R ITPR2 JAK1 JAK2 JAK3 KAT6A KCNG1 KDM2B KDM6A KIT KMT2C KMT2D KRAS LZTR1 MEIS2 MGA MME MPL MYC MYCN NCKAP1 NCOR1 NF1 NOTCH1 NPM1

Column: BLOOD_BLD-2025-028993-mmc2.xlsx-Supplementary_Table_5-Unnamed_2
Genes (36): NRAS NSD2 NT5C2 OPN5 PDS5B PHF6 PIK3CA PIK3R1 PTCH1 PTPN11 RAD21 RB1 RIT1 RNF166 RRAS RRAS2 RUNX1 SETBP1 SETD2 SF3B1 SIN3A SMC1A SMC3 SOS1 SRSF2 STAG2 STAT5B SUZ12 TET2 TP53 U2AF1 UBTF USP9X WT1 ZBTB7A ZFP36L2

Column: BLOOD_BLD-2025-028993-mmc2.xlsx-Supplementary_Table_6-Unnamed_2
Genes (78): ANKRD26 APC ARHGAP18 ARID1A ARID2 ASXL1 ASXL2 ATRX AZIN1 BCOR BRAF BRCA2 CBL CCND2 CCND3 CDKN2A CEBPA CHD4 CREBBP CTCF DHX15 DNM2 EED EP300 ERG ETV6 EWSR1 EZH2 FANCM FBXW7 FLT3 GATA1 GATA2 GATA3 GNB1 IDH1 IDH2 IL7R ITPR2 JAK1 JAK2 JAK3 KAT6A KDM2B KDM6A KIT KMT2C KMT2D KRAS MEIS2 MGA MPL MYC NF1 NOTCH1 NRAS NSD2 PHF6 PIK3CA PTPN11 RAD21 RB1 RIT1 RNF166 RUNX1 SETD2 SIN3A SMC3 SOS1 STAG2 SUZ12 TEP1 TET2 TP53 USP9X WT1 ZBTB7A ZFP36L2

Column: BLOOD_BLD-2025-028993-mmc2.xlsx-Supplementary_Table_6-Unnamed_13
Genes (20): BRWD3 CCDC28A CEP295 DDX1 DDX10 HHEX HMGB3 HOXA13 HOXA9 HOXD13 JADE2 KDM5A LNP1 NSD1 PHF23 PRRX1 PSIP1 RAP1GDS1 TNRC18 ZFX

Column: BLOOD_BLD-2025-028993-mmc2.xlsx-Supplementary_Table_8-Unnamed_8
Genes (23): ABL1 BPTF BRWD3 CCDC28A CEP295 DDX10 FNDC3A HHEX HMGB3 HOXA13 HOXA9 HOXD13 JADE2 KDM5A LNP1 NSD1 PHF23 PRRX1 PSIP1 RAP1GDS1 SKI TNRC18 ZFX

Column: BLOOD_BLD-2025-028993-mmc2.xlsx-Supplementary_Table_10-Unnamed_10
Genes (21): BPTF BRWD3 CCDC28A CEP295 DDX1 DDX10 HHEX HMGB3 HOXA13 HOXA9 HOXD13 JADE2 KDM5A LNP1 NSD1 PHF23 PRRX1 PSIP1 RAP1GDS1 TNRC18 ZFX
